Paper: PMC10288138
Source: Rummagene, which extracts columns of genes from supplementary tables. Genes are given as human symbols even where the study used another organism, and not in the table's order.

Column: fphar-14-1178734.pdf-4-Gene_symbol
Genes (36): AKT1 BAX BCL2 CASP3 CAV1 CCL2 CD40LG CDKN1A COL1A1 CXCL8 ESR1 GSTP1 ICAM1 IFNG IL10 IL1B IL6 MCL1 MET MMP2 MMP9 MPO NFE2L2 NOS2 NOS3 PLAU PPARG PTGS1 PTGS2 RXRA SELE SERPINE1 TGFB1 TNF VCAM1 VEGFA

Column: fphar-14-1178734.pdf-5-Gene_symbol
Genes (37): AR AXL BCHE BIRC5 CA2 CASP9 CCNB1 CRP CXCL10 CYP17A1 CYP2C19 DPP4 GSTA1 GSTM1 GUSB HMOX1 IL2 IL4 INSR KDR MAPK1 MDM2 MMP1 MMP12 MMP7 NFKBIA PCNA PIK3CG PRSS1 PTK2 SERPINB1 SLC6A4 SPP1 SRC TOP1 TP53 XDH

Column: fphar-14-1178734.pdf-6-Gene_symbol
Genes (35): CASP8 CD81 CHRM3 CHUK CTSD CXCL11 CXCL2 CYP1A1 CYP1A2 CYP3A4 EGF ELK1 ERBB3 F3 FABP1 HIF1A HSPB1 IL1A IRF1 MAPK8 MMP3 MYC NCF1 ODC1 PARP1 PLA2G1B PLAT PON1 PRKCA PRKCB RORC SOD1 STAT1 THBD UGT2B7

Column: fphar-14-1178734.pdf-7-Gene_symbol
Genes (31): ABCB1 AKR1B1 ALOX5 APP AVPR2 CAT CD38 CDK1 CDKN2A CFTR COL3A1 CSNK2A1 CXCR1 ELANE F2 FOS GAS6 IGFBP2 JUN LCK LTA4H MGAM MIF OPRM1 PRKCD PTEN PTPN11 SERPIND1 SLC22A12 SYK TTR

Column: fphar-14-1178734.pdf-10-Protein_target_name
Genes (10): AKT1 CASP3 IL1B IL6 JUN MMP9 PTGS2 TNF TP53 VEGFA
